Paper: PMC6414622 (part 1 of 2)
Gene lists read by software from the paper's tables and supplementary files (Rummagene). Names were converted to human gene symbols, whatever the organism studied; row order is not kept.

Column: 41598_2019_40786_MOESM2_ESM.xlsx-S1a_Mutations-genes; 41598_2019_40786_MOESM2_ESM.xlsx-S1b_Mutation_counts-Unnamed_0
Caption: Supplementary Dataset 1-10
Genes (1270): RARRES2 CLEC2L PAPPA2 ADGRE2 RBBP6 DPP10 TM4SF18 MYO15B CFHR3 STK10 SMC1A ARID1A GRIK4 ZNF626 CLIC6 FPGT PLAG1 HNRNPCL1 POT1 EPB41L5 PRPS1 MUC4 PIK3R1 MET GABRB2 SLC25A1 FHAD1 TSPYL5 TBXA2R PUM3 TRMT2A FOXP2 PPT1 SLC8A3 NUCB1 COL20A1 NDST4 PPFIA2 GP6 TP53BP2 SLITRK2 NOP53 SVOP ACAD11 MIPOL1 UNK ZC3H12B HMCN2 DNAH7 RSPH4A SERPINA6 ZNRF1 NRAS ADGRF1 UNC80 DYSF SPHKAP MTCL1 CCDC102B BCAR1 IL7R PTPRS RPS6KA3 KCNG1 PTF1A GRIK3 ELAC2 DENND2A VN1R2 IKZF1 IMPG2 SIGLEC5 TNMD C1QTNF3 PNPLA8 GUCY2F PPARGC1A PCDHAC1 KLHL4 AOC1 PCDHA10 NAV2 DYNC1H1 C1QTNF7 ZSCAN18 SORCS3 FBXL18 HAUS5 MMP9 COLEC12 DSE SCN1A FOXN4 CLTC XDH ERBB4 SLC25A5 RPE65 AFM RUNX1 ATAD2B SMYD5 SLC25A24 THOC5 CFAP58 TMPRSS13 PAPPA ZNF451 ST6GALNAC6 TP53 GPR82 TNS1 MGARP NCKAP5 VCAN PTPRN2 TEP1 OR8J1 LAMA3 CLASP2 AJAP1 KRTAP10-6 MAP3K20 RBFOX1 ACP2 THBS2 NIPBL ZNF90 PCDHGA1 PPP6R3 MARCHF9 OR51E2 PCMTD1 DCHS1 FLG PBX1 SCN3A DZANK1 LAMA2 TAS1R2 KCNA4 ZNF462 GCGR MTSS1 ITLN1 PLEKHG4 RPRD1A UXS1 SHCBP1L SYCP2L MAGEC1 TAS2R43 PLD3 BARHL1 TMA16 HAO2 EPB42 OR10K1 MRPL45 FEZF1 PRDM16 DRC5 ANKHD1 CCDC180 USP48 CACNA1E MARCHF5 DHX36 MAB21L4 SGSM2 FDXR UTP25 PCDHA13 MYO15A RPGR SHISA9 NPIPB15 ARMC6 ZNF467 SOCS3 SBNO2 ELANE SLC45A1 MAP2 TMC2 LAYN ASH1L ICE1 SLC22A17 ARHGAP32 CA6 DIXDC1 ADGRA2 TFAP2B NFKBID HS6ST3 CDK11B STRN GRIN2B HLA-C C1orf115 UNC5CL GPRC5D LRG1 MARK3 MMS22L UBE2D3 CCDC8 B4GALNT3 UROC1 HNRNPA1 BCAP29 MED14 VPS11 PRDM5 SCGN DLG2 TDRD1 LTF YDJC ZCCHC18 LHX5 SARDH GCKR CYP4A22 SENP6 RAB40AL HIVEP3 JMY MYH4 CDRT4 BFSP1 FOXO1 RPSA MAST3 POLE TP73 EVPL RP1 MCTP2 PURG CFAP300 GRK4 ZNF792 ADAMTSL4 HDAC5 ADGRG4 NUB1 HERC2 CES1 SLC45A2 ZNF599 KPNA2 C8B MED25 STPG1 TCOF1 TOM1L1 SLC25A44 ADGRB1 FBLL1 NR3C1 CHMP6 DNAH17 GABRA5 CFAP20DC DUSP7 SLF2 ABCA9 PKDREJ PIP5K1C MUC7 KANK1 ALOXE3 CXCL12 FAM47B KBTBD3 CSMD1 PSMD1 PCDHA3 HGSNAT WBP1L DHRS2 OTOG CAMK4 REG3G DDX39A LONRF3 THSD7A TYRP1 HOGA1 AMOTL2 FBXO40 PTPN18 MPP2 FBN1 KLHL1 RTBDN RLIM SELENOK CXCR4 OPA1 ANKRD35 SLC6A12 IGSF9 ZNF12 MPND CTSE HGD EZH2 ITGAM HTR7 TTC19 PTCD2 CHD1 APBB2 TCEA2 IGSF9B MICAL2 CDKN1B APOBEC3C GLB1L2 PPFIA4 PKHD1L1 PTPN11 DNAJA1 ARHGEF26 DMD CLEC12B POR WDR87 COPA MRTFB TET3 PKD2L1 F11 VPS9D1 PRIMA1 KRTAP19-3 SPTBN5 ZNF483 ZNF446 SLC43A2 FSTL5 PNPLA7 TTC6 PCDH20 MYO6 MFNG RTN1 ATRX SACS CABIN1 MYO7A ELK3 LRP5 SPATA31D1 AMBRA1 FCGR2B HPRT1 CELF4 PRG4 TRAPPC10 SLC4A9 FGFR3 SYCP2 TMEM218 C10orf71 BTBD9 CFAP53 ZNF99 ATP2A3 BTBD19 MIGA1 ZNF66 PCDHGA3 CNOT10 ZIC1 OR2D2 MYO16 UGT2B11 FGFR2 GATAD2A CCER1 ZKSCAN5 FRG1 KITLG MTR NOTCH3 FAM171A1 KMT2A UBALD1 FRY RBMXL2 LILRB2 VWC2L PSMD3 SIK2 KCNMB2 URB2 MPO FLRT2 MYH7 NT5C3A ACSL5 AKAP11 BST1 HOXA3 EPS8 SLC19A1 PDGFRA PTPRK FMNL2 DMRT3 F8 PHF6 SLC6A13 PCNX3 ADGRV1 ADGRL1 UBR3 PPP1R26 IRS1 KDM6A LCN10 ZNF821 ARB2A INPP5F VPS37D GSAP IL27 SACK1H SCN2A ZNF600 LRRK2 ITGA1 PRUNE2 CSPG5 SCGB2A2 SYP CR2 NBEAL2 PDZD2 SPPL2A POLDIP3 IFT70A COL27A1 MAP7D1 TMX3 NEXN CDIN1 RHOBTB1 SLC5A9 OSBPL1A CRLF2 HPS6 ACO1 MSC SMARCA1 TUBB8 MPDZ CACNA1D ZSCAN25 FER1L6 DISP2 VSTM2A KLK14 FTMT SRPK3 ZDHHC9 CYP11B1 MADCAM1 CCDC158 VPS35L RFX6 TMEM259 BRWD3 OR10H4 MEX3C ZNF43 OBSCN ARHGEF19 PPEF2 MYCBP2 UBC GNAQ SDF2 FANCA ABL1 ANKRD36C TTLL9 IGSF10 SLC34A1 TNS4 IZUMO1R WWC2 TMEM14B WFDC3 ABHD17A CCDC154 ZNF214 CAMTA1 HCN2 KLHDC7A MAP3K11 ATP1A4 KDM3B DTNA OR52N4 SLC22A10 TGIF1 PRR5L ZBTB48 IFNA1 THSD7B ARSI GTF3C6 LAMB3 OTOP1 GMCL1 SLC1A6 LARP1B C2CD3 ASXL3 AMPD1 CARS2 JAK2 ROBO1 PTPRG IGFN1 SPG7 SNAPC2 DNASE2B HCRTR2 MAT2B FN1 TSHZ2 BCAN ZNF724 TSLIG3A QRICH2 PLA2G12A PPP1R13B BCL11B THRSP NT5C2 EIF4G1 HOXC6 ATP1B1 EVC2 SYNM DCDC1 ACACB TAT FGD2 P3H4 TFR2 NECTIN3 PDGFB OR4D6 PDE8B TNFSF18 ROBO2 SMARCC2 UHRF2 GRAMD1B CAB39 EMC1 RCN1 ZNF101 ANOS1 FHL5 MARVELD3 ABCC11 ARHGEF15 DGKI DNAH14 JAKMIP2 HDAC7 TTN VPS13B LTK TBP NT5C1B FLNB ERCC6L DCDC2B LILRB4 PCSK1 TRPV3 GPR139 EIF1AX DPYSL2 IMPG1 RPL36A CPLANE1 TNRC6B KNTC1 PLXND1 STIP1 GRK5 OSMR MEGF10 THRAP3 BPTF TSPEAR DSC3 BRCA2 ERVMER34-1 CRB2 PLCG2 CCSER1 DMXL2 SLC4A2 SLC38A5 UBA1 VWA5A NTMT2 KRTAP13-2 PFKM VRK3 GPC5 GMNN ZMIZ1 COL6A1 SENP3 ALDH1A1 OR6C74 KCNK6 DENND2C GLYR1 ZSWIM5 FSCN2 PCDHB4 OR9G1 SLCO2B1 ARHGEF5 NRP1 DRAXIN DNAH12 TRAFD1 AHNAK2 SPAG11B EEF1A2 MROH2A PCM1 ARPC1B CATSPER2 WWC3 HCFC1 MIA2 SDSL EIF3L DNAH3 CHD4 OR2G6 TACR1 FRMPD3 VSIG1 NGEF DDX51 CNTNAP2 CPNE2 C1orf167 PCDHGA9 FPGS MLX GNAS GDF5 ANAPC7 MYRIP OR9A2 HEATR5B USP22 DOT1L PRR14L MUC17 MESP2 DNAH6 ZNF398 PLEKHG5 CHD2 DHRS13 CEP104 DKK2 FLT3 SLCO4A1 SLC26A6 TGM6 SEL1L3 RGS12 DUSP4 SLC4A10 ZNF81 GPR179 NBPF1 NTS MIIP CSMD2 SIPA1L1 ABCA4 CEP126 ACO2 NCAN KRAS LARP1 MBOAT7 MFSD6L HYDIN MGAM DUS3L WFDC10A DYRK1B DIPK2A IL13RA2 ZNF687 KCNA5 CREBBP VCPIP1 ACIN1 IGF2BP1 ADPRH RGS3 CNBD1 CYP2E1 PPP1R10 RBM47 ABITRAM LHX9 ITPRID2 NUDT11 ACSS1 MAST4 PLXNA4 MAS1L IRF7 ZFTRAF1 AGBL1 CAMK2B DST KLHL22 OR5H1 ZNF514 H2AC13 TRIM35 FAM20C CELSR3 PLEKHO2 SLC4A11 RIPOR2 KLK6 KIF26B RPTOR RAPGEF2 SIRPG PIK3CB RNF144B RNF213 BPI NXPE4 RIPK4 TEX13B ADCY8 WIPF2 PRKD1 PRR27 PRSS35 SMG1 TMEM130 OR4A15 SYK CCNE1 KCNK2 ABCA13 PAK2 COL12A1 ZEB2 SETD2 PTPRD HTR3C AXL TRAPPC12 PLCD3 SI RRH PLCH1 ZNF585B GBP7 PPP1R3A ADAM18 PGGHG LRRIQ3 NLRP4 CLEC3A H2AC15 IL1RAPL2 IKBIP PCK1 CFAP251 TENM4 WDFY3 LZTR1 CEP162 ETV6 ANKRD34C CDHR2 FOXA1 RGR HTR5A GCLM LRRC41 R3HDM2 UCN3 SLCO5A1 TRIM28 IQCF1 SLC38A9 GSDMC SLC9A4 PIGG HSPH1 TBC1D14 WSCD2 CAVIN1 CDON HCFC2 TMEM39B TTBK2 ALPK3 NXF1 SEMA3G KRT81 TPSG1 ADCY3 CAP2 COIL CDKAL1 PSEN1 NCOR2 ZNF534 ZNF345 AGAP4 COPS9 IGSF3 RFPL3 FAT4 PCDHA12 FILIP1 ARHGAP4 SYT1 FHIP1A CYP21A2 YJU2B PRSS3 CDHR5 GABBR2 SVIL ROM1 MFSD8 MTNR1B C6 PFAS ESRP1 SLC25A27 DOCK1 ACADL CTCF GNB1 TAS2R42 SLC14A2 ATXN7 FAM89B FOXP1 FRAS1 ANO4 GJB4 HECW1 TRIM42 AGRN PMM1 EXOC6B ILDR2 JMJD1C BCOR DNHD1 GPR32 COL6A6 EP300 GUCY2D ATG16L2 CHCT1 MTOR HOATZ NLGN4Y PTPRZ1 ZNF234 ATP6AP2 PDE7B LRIG1 PAX1 MTMR11 MTERF1 SMYD4 DLL3 JAKMIP1 CPNE8 ZNF571 CRISP2 C2CD2 SCARA5 ALAS2 ZNF217 AQR NTF3 CELSR1 DDX19B RNF123 TNN GAS2L2 UBXN11 RIC3 FAM111A D2HGDH DPY19L4 LRRC10B PROSER1 COL5A3 CFAP44 LOXL2 HP1BP3 PTPRU CNOT3 CYFIP1 ARID1B PI4KA SORL1 GRIN2A CALML3 POU5F1B DISP3 COL24A1 ARPP21 KIF2A SLC22A23 TAAR8 YARS2 CRTC1 TBL1XR1 NFE2L2 BCL7A ASB1 DGKZ NEURL4 KRTAP19-7 NYX DSEL MRPL28 RPL13 POF1B CT45A5 TPTE RPL22 APOBR MDGA2 CBX2 ZNF70 PDPK1 VWDE MYBL2 NRXN2 SHC2 ZDBF2 ASXL1 SULF2 KRTAP17-1 OR8K5 EML6 SLC18A2 PEX12 CYP4Z1 GRXCR1 CABLES1 MTA1 CDK5RAP1 LPA COL21A1 KNL1 DCAF12L1 SPN NPHP4 COL9A2 RFX8 C1orf226 MYCL COPE LGI1 PTPRQ INAVA PARP9 CCDC178 MAP3K4 PODXL ZNF614 NMI TCERG1 CHST7 IWS1 HS3ST5 MAGEF1 MST1R TIAM2 RALYL LRCH4 OSBPL3 TMTC2 KIAA1549L RCOR1 NF1 CCNB1IP1 TYSND1 CACNG5 ANK2 KRIT1 HLA-A SECISBP2L OR2L8 MUC1 ROR2 CDKL4 NIN TNXB PRPF40B LRRN3 PDIA4 PUM1 COL7A1 H2BC17 DNAI2 PCSK5 RUNDC1 GPR158 FUT3 ZNF585A SLX4 ADORA3 PLIN3 RRBP1 MED12 TJP1 FMR1 ZNF556 SLC25A48 BOC EYS UVSSA TRIM37 BNC1 EGFLAM UNCX FCGR3B PAG1 OR4K1 BCL6 CRLF3 SIGLEC1 CLCN2 TTC13 OIT3 KARS1 GRID1 KCNH7 ALDH1A2 CRTAC1 TKTL2 ZBTB45 SAE1 SPCS2 GRIA3 FADS1 TRIM8 ZNF285 LRP1B FPR1 CCDC68 DCAF8L2 UBE2U CCDC121 TEK FBXL19 CALU IPO5 CAMP OCA2 EPHA5 CPAMD8 NHSL2 ZNF208 HK3 MYH14 MRPL42 HSPA9 CD74 TMEM177 CARD14 GP2 CC2D1B AURKB GLI3 VPS13C TRAF7 ARHGAP6 ADAM19 SCN10A HDAC3 MAP3K15 APCDD1 HAT1 PXDNL KRT10 HTT EPB41L3 RENBP ARSJ TDRD6 ZFPM1 COL1A2 MUC12 ZNF689 KIR2DL2 PPARGC1B CEP170 PKHD1 SLC15A3 PLG SKIC3 OSGEP COL3A1 NRP2 PCDHB2 COG3 TMPRSS7 ERAL1 NOP56 WNT5B CYP4A11 SYBU LTBP1 ZNF837 PAX5 KLHL32 AKR1C4 ALX3 STARD4 SEC14L3 SLC50A1 LILRB1 KLHL27 RB1 NCR3LG1 PNLIPRP3 SLC13A3 EBF1 SLF1 DYNC2H1 ECT2 HFM1 OTUD7B PHF8 PCDHB12 ARHGAP39 HMGB4 GPRC5C AKAP6 LRFN1 CARS1 SERTAD4 TXNDC5 E4F1 C4BPA NEXMIF CDAN1 DDX4 MAP3K1 TRPM7 SLC27A6 LAMA1 UGGT2 HLA-E H2BW2 TNC OR8J3 FSIP2 ADGRF4 FBRSL1 CROCC OR51A2 APBB1IP FCRL3 CBLN2 PELI3 MYO1H PRAMEF7 SUZ12 ZNF429 KSR2 PLPP3 NHS NUTM1 LAMA5 KMT2D APOA5 CTSL MPHOSPH9 ARMCX4 BOD1 DPF1 NLRP10 CST3 OPCML ABCA10 SIDT1 LPAR3 RHPN2 FRYL OR10H1 C22orf42 SEPTIN12 RPL27A LRP1 ARID3C OR52B4 GAD1 F13A1 SLITRK4 KLK3 MCM2 ALB PTH1R ANKAR LRRC46 MUC16 SERPINE3 TSSK2 OR5AP2 SLC24A3 KIRREL1 GP5 POPDC2 B4GALNT4 AADAC PTPRT KCND3 MUC19 ZIC4 LRRC23 RUSC1 PDE3B BRINP2 PCSK6 DENND1C BICDL1 SLIT2 TNS3 TMC6 OR5L2 SPG11 HDAC1 TUBB4A DENND5A OGDHL

Column: 41598_2019_40786_MOESM2_ESM.xlsx-S1a_Mutations-gene_gemini
Caption: Supplementary Dataset 1-10
Genes (1263): TBL1XR1 PPP1R26 PAX1 TBXA2R KIAA1549L RIPK4 UBR3 RBM47 ROR2 ZNF208 EIF3L TSPYL5 SLC25A1 H2AC13 FLRT2 MSC FOXP2 SIGLEC5 KCND3 TSLIG3A NAV2 SLF2 OR9G1 VRK3 MAP7D1 ZMIZ1 HCFC1 CALML3 RIPOR2 IKBIP KCNMB2 RBFOX1 ADGRF1 PLIN3 CTSL TXNDC5 UBALD1 NFE2L2 PCDHB2 NIPBL PCDHGA1 TYSND1 PLEKHG4 CPAMD8 AOC1 ALDH1A2 RPE65 MEX3C ATP6AP2 CAVIN1 COL6A1 SLC6A12 OTOP1 ROBO1 ZNF626 DSC3 APOBEC3C PTPRS TRAF7 OR2D2 MTSS1 SPN DLG2 RNF123 CPLANE1 SYNM STRN PLEKHG5 PLCD3 BCAR1 CAMK2B MTMR11 ARID1B C1QTNF3 PNPLA8 CHD2 SI C10orf71 PKHD1L1 PTPRN2 NIN ADCY3 WDR87 BICDL1 R3HDM2 FHAD1 YARS2 DMRT3 OR10H1 NCR3LG1 KCNK2 MIGA1 CFAP53 HLA-C CCDC178 PAG1 GRK5 PCDHA12 CYP4A22 ABCA10 CTSE PAPPA HCN2 TNMD TCERG1 RNF144B RENBP BNC1 SLC6A13 FOXO1 FHIP1A RP1 KRIT1 OPA1 NHSL2 CALU ABCA9 ZNF66 CAB39 NOTCH3 DSEL ASB1 ITGAM TRAPPC12 POPDC2 CAMP CELSR1 SORL1 THSD7A DUSP7 MED25 CC2D1B MMP9 TFR2 FGD2 COIL DIPK2A FGFR3 COL1A2 PRDM16 POU5F1B EP300 ABHD17A PTPRD POLDIP3 PTPRZ1 LRIG1 SLC34A1 MET IRS1 TENM4 KLHL27 UHRF2 SLITRK2 ST6GALNAC6 FSTL5 PLPP3 ARSJ APOA5 PRR14L DST CDIN1 VPS35L PEX12 CHD4 HGSNAT PSMD1 ATG16L2 NCOR2 ELK3 ZSWIM5 FRMPD3 GDF5 ZNF99 DPF1 KDM3B HNRNPCL1 SACK1H YDJC MTCL1 ARHGAP6 NT5C3A RTN1 TDRD1 TMX3 LCN10 ANKHD1 MADCAM1 VCPIP1 SYT1 LONRF3 HIVEP3 PCSK6 IQCF1 NR3C1 RALYL FEZF1 THOC5 BOC D2HGDH UNC80 BPI LRRN3 DNAJA1 KMT2A CCDC154 SVOP SCN1A ACSS1 ADPRH UCN3 SLC45A1 NUCB1 NT5C1B-RDH14 MYO7A IGSF9B CDK11B PDPK1 RUSC1 AGBL1 MYRIP PRUNE2 CLCN2 BCAP29 SLC1A6 PTF1A FILIP1 EML6 KPNA2 SKIC3 EPB42 ARPC1B SHC2 CCDC8 USP48 CRISP2 KLHL4 TRPV3 CLEC2L OR5L2 PTPRT KMT2D CACNA1E PPP1R3A CCER1 PHF6 DDX51 ZNF70 EPS8 FBXW10B FPGS ZNF792 COL9A2 FBXO40 ILDR2 NRXN2 HCFC2 ASH1L OSGEP CDKAL1 MPO PARP9 ARID1A ZNF689 MAP2 ZNF534 NOP56 CEP162 UBXN11 MED14 DOCK1 RNF213 SENP3 CHMP6 ZNF467 TNS3 SAE1 TMTC2 TTC19 PCDHA10 ARHGEF19 STK10 NCAN OR8J3 VPS13B MTA1 YJU2B PMM1 ABL1 TOM1L1 ANO4 ANK2 RTBDN OR5H1 KCNH7 DNAH14 PTH1R DPYSL2 PCNX3 TNS4 EGFLAM HSPA9 AXL ALDH1A1 UGT2B11 PGGHG MTOR HAT1 SEC14L3 ZKSCAN5 HTT COG3 NTS MARCHF9 FOXN4 TMC6 WIPF2 DGKI TP73 SHISA9 AGAP4 TJP1 MPND MFSD6L GABRB2 HYDIN TMEM39B CACNG5 RSPH4A CCDC180 ARPP21 ADGRG4 EYS KIRREL1 ACP2 SLC38A5 CYP21A2 F13A1 ROM1 WNT5B ITGA1 C6 AMOTL2 SMARCC2 TET3 SPHKAP PAPPA2 GUCY2D TNXB OR51A2 ARHGAP39 MUC16 KLHDC7A DHX36 CROCC INAVA CCDC121 ITPRID2 LTBP1 VPS11 AJAP1 TMEM259 LHX9 KRTAP13-2 HS3ST5 FANCA TUBB4A THRAP3 SLC19A1 LRRK2 PLA2G12A BCL7A HAO2 ADGRF4 SLC22A23 DCDC1 HMGB4 TCOF1 SEMA3G TAAR8 HOXC6 P3H4 MAP3K20 GRAMD1B KDM6A GAS2L2 ITPKA SVIL ANAPC7 UBC DENND5A CCSER1 TGM6 PHF8 IZUMO1R LRG1 MAP3K11 PRDM5 PCMTD1 MYH14 TMEM177 TEX13B STIP1 GPR82 SENP6 VCAN SMG1 SOCS3 CHD1 GRIK4 CEP170 IL7R BARHL1 CEP126 COL27A1 NLGN4Y KBTBD3 FHL5 STPG1 PCSK5 FN1 HDAC7 PPP1R13B LPAR3 APBB1IP CFHR3 AKAP6 CES1 TRAFD1 PTPRG PIK3R1 GSAP CRLF2 ZBTB45 SBNO2 AKR1C8 MARK3 OR52N4 ATRX SPCS2 PROSER1 MYO1H USP22 HTR5A ATP1A4 PELI3 TNFSF18 PIGG PSMD3 ZNF514 HDAC3 ZNF599 JMJD1C KANK1 PTPRK NRP1 SYK DNHD1 EMC1 TRIM37 LAMA2 SLC24A3 PFKM SGSM2 KRT10 PLCG2 CLEC12B GNB1 ERCC6L SLC27A6 RGS12 PRR27 ADAM19 HOATZ PPARGC1A LOXL2 RB1 MAT2B NECTIN3 ELANE ELP1 KRAS RARRES2 TDRD6 AHNAK2 AFM ZNF345 MUC17 DNAH12 DTNA TMC2 SIPA1L1 TACR1 KCNA5 RIC3 FRAS1 SLC4A10 POT1 COLEC12 BCAN ADCY8 ATAD2B DNAH7 PSEN1 KCNA4 PRKD1 CREBBP RBBP6 NYX TAS1R2 SEL1L3 MPDZ GLB1L2 EPB41L5 PLAG1 ETV6 GNAQ SPG11 HGD RPL36A LILRB2 FGFR2 ZNF600 PLD3 POLE VWDE DMXL2 ATP1B1 ZNF585B SLCO2B1 ICE1 TMEM234 PLCH1 BRWD3 OR2L8 NHS KLK6 ADRM1 CBLN2 LRRC41 SLC43A2 DRAXIN ELAC2 CFAP44 RUNDC1 UROC1 IGFN1 APCDD1 CABLES1 CAMK4 BTBD19 F11 CABIN1 DPP10 MIPOL1 IGSF3 DLL3 UNC5CL DENND2A ZNF43 RGS3 SLC22A17 HS6ST3 PDE8B ARHGEF5 QRICH2 KLHL22 HECW1 PRIMA1 SLC18A2 BCL6 PDIA4 TRIM35 APBB2 FUT3 C1QTNF7 FCRL3 GTF3C6 PODXL C22orf42 NCKAP5 OSMR ARID3C TMEM218 THRSP FPGT ASXL3 HK3 FBXL18 NRAS TAT LHX5 PPP1R10 HPS6 NEURL4 CYP4Z1 ARSI OR10H4 ADGRB1 MYCBP2 CCNE1 INPP5F DMD OTOG FER1L6 ZNF12 SLC25A24 GP5 TIAM2 PNLIPRP3 MAP3K4 CRLF3 MMS22L SLC8A3 BCL11B TBP MED12 TGIF1 OSBPL1A SDSL PCDH20 TPTE OIT3 OR8J1 ZNF90 FAT4 ACIN1 HOGA1 MRPL45 CRB2 PTPRQ TSPEAR SLC45A2 NTF3 FLG RHPN2 FLNB DNASE2B NLRP4 CR2 ZDBF2 FOXP1 CCDC102B SLC50A1 SPATA31D1 CXCR4 EPB41L3 DUSP4 TMPRSS13 CFAP300 LRRC23 PLXNA4 HTR7 MST1R LARP1 EEF1A2 SIDT1 PTPRU MTERF1 VN1R2 BTBD9 PCDHA3 RRBP1 RPL22 ASXL1 NUTM1 FRY CELSR3 MICAL2 SCN2A DPY19L4 MROH2A MYBL2 SCN3A TBC1D14 TMA16 AKAP11 ADGRL1 SLC25A5 CDKN1B ESRP1 ZNF101 GJB4 TTC6 LRCH4 PXDNL CST3 HP1BP3 ZFPM1 LRRIQ3 C2CD2 FRYL BRCA2 LRP5 ADGRE2 B4GALNT4 GPR179 FAM20C CDRT4 IKZF1 GPR32 OR51E2 GRIA3 KNL1 RCOR1 ZNF556 PUM1 PRPF40B ALAS2 RPL13 FBRSL1 OCA2 KCNK6 COL5A3 PCDHB12 GP2 ACAD11 ECT2 HSPH1 JAKMIP1 TTN LRP1 SYP LAMB3 EIF1AX DISP2 TMPRSS7 ZFTRAF1 LILRB1 GPRC5C ANKAR WWC3 FLT3 SLC26A6 SELENOK DNAI2 HCRTR2 RPTOR VPS9D1 MAST4 TCEA2 CEP104 FSIP2 IFNA1 TYRP1 SLX4 ZC3H12B TNC SECISBP2L ZNF429 KITLG NFKBID ZNF10 GSDMC ZNF462 SERTAD4 SLC9A4 UXS1 LGI1 SLC38A9 EPHA5 DISP3 TRMT2A RFPL3 LAYN CDHR5 PCDHA13 OR2G6 SUZ12 ARHGEF15 FBXL19 RBMXL2 KSR2 CRTC1 SMYD5 NTMT2 PKHD1 DHRS13 PPFIA2 CBX2 ADGRV1 GRIN2A ZNF483 KRTAP17-1 PURG CLIC6 TUBB8 B4GALNT3 PCDHGA3 GRIK3 DYRK1B ARHGAP32 OR9A2 PAK2 FADS1 DSE PRSS3 TRIM8 CFAP251 ALB NGEF WWC2 REG3G UBE2D3 WBP1L GRK4 PBX1 JAK2 ADAMTSL4 PDE7B SLC4A9 CELF4 ZNF724 IL13RA2 NDST4 MBOAT7 CLASP2 VSTM2A MYCL CCNB1IP1 MLX DCAF12L1 TTC13 XDH FOXA1 SLC22A10 SACS IGSF9 FAM47B ADAM18 E4F1 PPT1 DYNC1H1 ZNF585A SARDH GPR158 EZH2 ADGRA2 MCM2 KRTAP19-3 GLYR1 PLXND1 KLHL1 APOBR MTR JAKMIP2 ZNF234 THSD7B CAMTA1 PCDHAC1 PDGFB MPP2 GPR139 SMYD4 CYP2E1 AGRN MYH7 ZSCAN18 HDAC1 ZNF614 SCGB2A2 NUDT11 C4BPA ZNF217 AADAC CA6 ACO2 CSMD2 DCAF8L2 NLRP10 MARCHF5 C1orf167 CNTNAP2 SLC14A2 GCKR CACNA1D SLC5A9 H2BC17 ARHGAP4 MARVELD3 PPARGC1B TAS2R43 PTPN11 ZNF446 ACADL KLHL32 FBN1 GPC5 H2BW2 LRRC10B FAM111A ADORA3 HEATR5B DZANK1 NF1 SORCS3 UBA1 OR4A15 CNNM2 OBSCN PCSK1 PFAS OR10K1 PPP6R3 RLIM DOT1L JMY LRP1B ABCC11 PLEKHO2 ZNRF1 ZNF451 SLIT2 RPSA PDE3B CDHR2 EIF4G1 ALX3 SERPINE3 CYFIP1 ACO1 GMNN TNRC6B MEGF10 LRRC46 ZNF571 IMPG1 CLTC GATAD2A PIK3CB SIRPG MYO15A CTCF PRAMEF7 GBP7 HNRNPA1 RCN1 MAGEC1 DKK2 KRTAP19-7 ZNF285 MAST3 MUC1 ANKRD35 ZNF214 C8B TNS1 RRH PNPLA7 TKTL2 HMCN2 SLC25A48 ZSCAN25 NMI SYCP2 NT5C2 SLC4A2 RFX6 KCNG1 PRG4 STARD4 EVPL NEXN SCARA5 SPPL2A FAM89B COL3A1 ARHGEF26 SLC13A3 IGSF10 BPTF GABBR2 NPIPB15 DYNC2H1 FPR1 FIP1L1 POF1B OR6C74 CDON LPA ZNF821 DIXDC1 MYH4 SLC25A27 IFT70A AMPD1 SYBU IWS1 ARMCX4 COL20A1 TEK OSBPL3 DUS3L SRPK3 PPAN MGAM MAP3K15 ANOS1 FBLL1 PRSS35 PTPN18 CARD14 FCGR3B CPNE2 UTP25 TP53BP2 MRPL28 CRTAC1 HPRT1 SIGLEC1 LZTR1 NOP53 OTUD7B OR4K1 DNAH3 DGKZ SCGN CAP2 AURKB ATP2A3 C2CD3 MUC19 PAX5 OR5AP2 NXF1 KLK14 VPS37D RGR ABCA4 CSPG5 OR4D6 NRP2 ZNF837 GP6 TPSG1 RPS6KA3 MRTFB ALOXE3 PDGFRA ANKRD34C ACACB MGARP UVSSA HFM1 MTNR1B CHST7 CARS1 PCM1 FRG1 DENND2C PPFIA4 CNOT10 MAGEF1 PRPS1 ERVMER34-1 LAMA3 CD74 FMNL2 TRIM28 LTF MCTP2 TMEM14B MPHOSPH9 OGDHL SLF1 AQR ABCA13 COPS9 IRF7 CARS2 NUB1 HDAC5 EXOC6B ZBTB48 MUC7 ROBO2 SEPTIN12 PCDHA1 HTR3C CNOT3 SNAPC2 FSCN2 DNAH17 WFDC3 OPCML WFDC10A ERBB4 FAM171A1 SETD2 MYO16 CPNE8 UNK TTLL9 SPG7 KRT81 IGF2BP1 ZCCHC18 MYO15B ZDHHC9 MAS1L PI4KA TSSK2 ERAL1 SERPINA6 ZNF687 NEXMIF SULF2 MDGA2 PUM3 FCGR2B TMEM130 KRTAP10-6 URB2 MFNG VPS13C BST1 COPA CLEC3A AMBRA1 TFAP2B CYP4A11 ARB2A SLCO4A1 TRAPPC10 UNCX DHRS2 NXPE4 HOXA3 POR RAPGEF2 SLC25A44 PTCD2 KLK3 GLI3 KIF2A ZIC1 LILRB4 RAB40AL PCDHB4 THBS2 C1orf115 PKD2L1 PKDREJ ARMC6 CATSPER2 CDKL4 COL7A1 LAMA1 GNAS GPRC5D SCN10A MIIP PPEF2 CHCT1 MFSD8 SLC15A3 SMARCA1 CXCL12 SLC4A11 OR8K5 COL24A1 TNN CYP11B1 SIK2 COL12A1 CDAN1 TSHZ2 LRFN1 HLA-A UGGT2 IPO5 GMCL1 IL1RAPL2 DRC5 VWA5A ITLN1 RFX8 SLITRK4 FDXR PLG CFAP20DC MUC4 PCDHGA9 OR52B4 NBEAL2 VWC2L HAUS5 TTBK2 ATXN7 GRIN2B BCOR PIP5K1C ZEB2 ACSL5 MAB21L4 FMR1 RUNX1 F8 PCK1 TP53 BFSP1 WDFY3 SLCO5A1 GCLM CDK5RAP1 ALPK3 SPAG11B EVC2 IMPG2 BRINP2 COPE DYSF CCDC68 MUC12 IL27 ZNF81 COL21A1 PDZD2 GCGR SPTBN5 NBPF1 RPL27A COL6A6 KIR2DL2 SMC1A TRIM42 FTMT TRPM7 TAS2R42 PRR5L ANKRD36C MAP3K1 DENND1C UBE2U GAD1 TEP1 KIF26B VSIG1 H2AC15 MYO6 CFAP58 RPGR BOD1 DDX4 LAMA5 WSCD2 CSMD1 KARS1 SDF2 ZIC4 HERC2 LARP1B GABRA5 DNAH6 MRPL42 RPRD1A RHOBTB1 MESP2 GRXCR1 SYCP2L GUCY2F ZNF398 GRID1

Column: 41598_2019_40786_MOESM2_ESM.xlsx-S1a_Mutations-genes_possibly_affected
Caption: Supplementary Dataset 1-10
Genes (870): PRR5L ATP2A3 HPS6 ARPP21 MED12 PTPRT PTPRZ1 TSPYL5 COL6A6 COPA RRBP1 WWC3 OSMR RUNDC1 MUC12 FOXO1 NCAN ALPK3 SLC45A2 CHD4 CSMD2 PAG1 ADAM18 WNT5B KLHL27 EXOC6B CAMTA1 KMT2A CFAP300 KCNK2 ALB CARS1 OTUD7B KNL1 COL6A1 VPS13C ATXN7 CCDC102B HEATR5B OBSCN ZNF234 PURG TNS3 GRIK4 FBN1 DISP3 BOC SLC22A23 CRLF2 MEX3C ARID1B EYS ICE1 ELK3 INPP5F MYO6 GPRC5C MYO16 PTPN18 TP73 POLE CYFIP1 TFR2 SACS FBXL18 UROC1 NOTCH3 INAVA MYO7A B4GALNT3 COLEC12 TNS4 OR4A15 FGFR2 DMD MTR HFM1 HTR7 E4F1 MRPL45 VWDE PNLIPRP3 PDGFB CCNE1 COL21A1 CPLANE1 CDHR2 UCN3 TTC6 ITGA1 PAPPA2 CEP126 MUC17 ATP1B1 PRUNE2 HS6ST3 OR51E2 MAST4 GABBR2 SVOP ALDH1A2 PUM3 PPT1 VSIG1 LTBP1 MYO1H CRTC1 CHD1 NHS RHOBTB1 PNPLA7 BARHL1 EPS8 ABCA10 SORL1 ROR2 SYT1 RCN1 KRIT1 HPRT1 RPS6KA3 SLC18A2 GABRB2 FN1 NCKAP5 GRK5 DYSF RBFOX1 CARD14 CCSER1 TDRD1 CFHR3 PDIA4 CCDC68 CBLN2 MYRIP RPE65 SLC14A2 DCAF12L1 PHF6 GUCY2F AQR CAMP AMOTL2 SYCP2 PAK2 MAB21L4 OR2D2 BST1 FSTL5 CCNB1IP1 WWC2 SYK DISP2 LPAR3 ZNF81 CALU MAP2 ARMC6 HK3 FOXP1 SPHKAP CDKL4 SLC6A13 APBB1IP SDSL TCOF1 GMNN TRIM42 ARMCX4 UBR3 PARP9 PRPS1 IGSF3 URB2 JAKMIP1 FAM171A1 GPR32 HCFC2 USP22 C8B IFNA1 TMEM177 PIK3R1 NR3C1 FPR1 ADGRG4 TNC BFSP1 PPARGC1B DGKI TAS2R42 GPR179 VPS37D NRP1 AOC1 SLIT2 PPP1R10 TTBK2 PRR27 NDST4 SPCS2 NIN BTBD19 GATAD2A POF1B TTC13 SIPA1L1 PTPN11 ADPRH MFSD8 SMYD4 ADAM19 DPYSL2 COL12A1 PBX1 SLC4A10 SKIC3 DNAH17 LZTR1 SLC25A48 NF1 DPF1 RALYL AJAP1 ANKRD34C HMCN2 PAX1 MESP2 SEMA3G SLITRK4 COL7A1 CHST7 ARHGEF19 PPP1R13B PPARGC1A PTPRQ MDGA2 ZDBF2 DNAH7 PPEF2 NT5C2 PODXL SVIL AKAP11 KIR2DL2 SERPINA6 SECISBP2L FRY NMI ANK2 ADCY8 ZNF599 HCFC1 F11 IQCF1 LARP1B SLC22A10 DCDC1 TMA16 ERBB4 OR10H1 OSBPL1A TRIM35 MRPL42 GRIK3 LONRF3 DLG2 ZNF90 BRINP2 CACNA1D ADGRA2 SLC38A9 IGSF9B CCDC178 C10orf71 CAMK2B DENND5A OPA1 CCDC154 ETV6 FLNB MAGEF1 UBE2U NCR3LG1 FDXR CFAP53 SAE1 MARK3 PCSK6 FANCA FLRT2 PIP5K1C GCGR FAM20C CSPG5 JAK2 MPP2 DPY19L4 GRIA3 IGSF10 KIF26B ADGRB1 POT1 DTNA SPPL2A ALDH1A1 JMJD1C C2CD2 ZFTRAF1 IKZF1 LAMA5 TBL1XR1 ARHGEF5 RAPGEF2 CRTAC1 KITLG OSBPL3 PKD2L1 SGSM2 THRAP3 PLD3 PTPRD NECTIN3 PLPP3 TEK ABCA4 MED25 PLEKHG5 GLYR1 ATG16L2 ILDR2 TMEM39B PDE8B CLASP2 ITGAM MROH2A PDPK1 PTPRK APCDD1 OR9G1 OR9A2 DUSP7 COIL TRAPPC10 ADCY3 LTF STPG1 NCOR2 PTF1A C1orf115 HIVEP3 PKDREJ PLCD3 ZNRF1 PRKD1 GLI3 DENND2A IL1RAPL2 ESRP1 ZNF600 CDK5RAP1 LOXL2 GLB1L2 PSEN1 ARSI KLK14 BPTF PLXND1 CREBBP POR PSMD3 MED14 STIP1 SYBU GRID1 SLC13A3 MUC4 RPRD1A HDAC7 PTH1R SMG1 STARD4 COL1A2 SERPINE3 GPR139 MTERF1 PTPRG DNAH14 UBALD1 YJU2B KCNA4 LARP1 PHF8 C6 WIPF2 PIGG ABHD17A TPTE AURKB SPATA31D1 PPP6R3 KIAA1549L MAP3K1 ITPRID2 PRDM16 ACIN1 ZC3H12B SLC34A1 SHC2 FAT4 RP1 STRN OIT3 TNN KANK1 ABCA13 CFAP251 EEF1A2 DNAH3 DLL3 HSPH1 C4BPA DST UNCX RBM47 ANOS1 SELENOK GRAMD1B PPFIA4 HOATZ ANKRD35 DENND2C RGS3 HERC2 RFX8 PNPLA8 SMARCA1 RB1 KMT2D CDIN1 B4GALNT4 KDM6A ACSS1 KLHL1 ITLN1 CARS2 HAUS5 CFAP44 RPL22 LAMB3 MAP3K15 ARB2A MMS22L MAP3K4 YARS2 TFAP2B CROCC FTMT PI4KA GUCY2D PLG ABL1 SCGB2A2 GSDMC THSD7B CRISP2 ATRX ZNF534 PCM1 GRIN2A SLX4 KSR2 GNAQ VWA5A NBPF1 DRAXIN F13A1 PKHD1L1 PLAG1 GPC5 CRB2 SPTBN5 TRIM37 ASXL3 QRICH2 FAM47B CAP2 ANKRD36C GCKR AMBRA1 HYDIN GAD1 COL27A1 ZNF398 CPNE8 MYO15B DNAH12 MTA1 PKHD1 TSLIG3A SLC25A24 SCGN PTPRS SYP JAKMIP2 DHRS2 H2BW2 MPHOSPH9 NHSL2 PPFIA2 NLRP10 BTBD9 SPAG11B MBOAT7 ABCC11 PFAS SLF1 VPS35L NTS PPP1R26 GP2 OGDHL SEL1L3 LRP5 ARSJ SERTAD4 LAMA1 FCRL3 AHNAK2 CCER1 FHL5 PCDH20 KLHL32 XDH SPG11 EZH2 ADGRV1 TGM6 MIGA1 AGRN CLTC FILIP1 SENP6 PXDNL ANO4 KBTBD3 PLXNA4 SLF2 KRAS OR4D6 TAAR8 SMC1A TKTL2 TEX13B TRPM7 IWS1 ATP1A4 ZNF467 PTCD2 MAT2B RGR GRIN2B ZNF217 MAGEC1 NRP2 TET3 TBP AKAP6 FRAS1 OR2G6 ZNF483 OR6C74 SHISA9 MET OPCML CNOT10 RFX6 CA6 PDE3B KCNH7 FOXN4 MYBL2 GCLM KRTAP19-7 OTOP1 FPGS FRYL SCN2A CACNA1E CCDC8 FGD2 BCOR TEP1 ZNF614 FMNL2 ZEB2 UNC80 TNMD NPIPB15 GRXCR1 EP300 DMRT3 MEGF10 COL3A1 TRPV3 MRTFB LHX9 PROSER1 TMTC2 BCAR1 KLHDC7A PTPRN2 MPO NLRP4 PTPRU CNOT3 RPTOR CD74 C1QTNF7 ACACB RBMXL2 SLC26A6 TMC2 PPP1R3A CYP4A11 TENM4 TRAPPC12 UGGT2 MCTP2 RGS12 KCND3 NIPBL SLC19A1 IPO5 ADGRE2 EVC2 PRDM5 ZKSCAN5 SLCO2B1 EML6 SUZ12 DZANK1 NUDT11 DYNC1H1 DNAI2 USP48 GPR158 PCDHB2 HCRTR2 MIPOL1 ASXL1 REG3G RIC3 PRIMA1 WDR87 OR10K1 RUNX1 LRP1 BCL11B KCNA5 CTSE MCM2 LAMA2 KLHL4 GRK4 CC2D1B PSMD1 C1orf167 POLDIP3 SLC4A11 NTF3 FBRSL1 HGSNAT MGAM CDKN1B AFM ATAD2B TP53 DDX4 WBP1L IL7R PCSK5 ZSCAN25 LPA DPP10 ARHGAP32 TMC6 ZNF345 SI ASH1L ZNF214 TNS1 ROBO1 IZUMO1R CES1 IMPG1 AGAP4 SLITRK2 FRG1 MPDZ FGFR3 RCOR1 KIF2A DSE ARHGAP39 F8 LRP1B STK10 MAP3K11 PLCH1 FHIP1A MYCBP2 FHAD1 NGEF IGFN1 PRR14L UXS1 NEXN KRTAP17-1 OR10H4 UVSSA UTP25 KARS1 CELSR1 PLCG2 MTNR1B PMM1 SLC9A4 IMPG2 ADGRF1 PAX5 CLEC2L CSMD1 ATP6AP2 BRWD3 ARID1A WSCD2 CNTNAP2 MFNG SIGLEC1 OTOG DYNC2H1 MUC19 SLC38A5 TJP1 GNB1 AGBL1 EPB41L3 VPS13B BICDL1 MYH7 TP53BP2 SLCO4A1 CR2 TNRC6B GMCL1 DNAH6 DNASE2B HTT LGI1 EIF3L UHRF2 LAMA3 DHX36 FMR1 HNRNPCL1 SLC22A17 TRIM8 ARHGAP6 ACO1 COG3 MICAL2 SEC14L3 RSPH4A SULF2 TMPRSS13 SLC1A6 NXPE4 DIPK2A SARDH SORCS3 LRRK2 SIDT1 TNXB RHPN2 RBBP6 ZNF208 CTSL IKBIP ZNF101 EPHA5 COL20A1 HDAC1 TACR1 TTLL9 CEP104 CACNG5 HTR3C CBX2 CXCR4 KDM3B MTCL1 CAMK4 PCK1 ARHGEF15 ROBO2 FAM111A RRH SPG7 DYRK1B PLA2G12A MAP7D1 CAVIN1 OR8K5 NEXMIF ECT2 TMEM218 OCA2 BOD1 DSC3 TMEM130 ASB1 MUC16 OR52B4 LRRIQ3 LAYN SCARA5 EPB41L5 AMPD1 MUC7 PIK3CB OR4K1 KIRREL1 TMPRSS7 HAO2 CLIC6 SLC8A3 TGIF1 HGD CHD2 DIXDC1 RTN1 CEP162 ZNF43 CAB39 KPNA2 NLGN4Y IGSF9 NTMT2 IL13RA2 CDKAL1 CABIN1 FBLL1 FLT3 MTOR COL24A1 ZNF429 PRSS35 RIPOR2 OR5L2 LHX5 TCERG1 RLIM DKK2 COL9A2 ZNF792 SCN10A ZMIZ1 SLC27A6
